Paper: PMC4243530
Gene lists read by software from the paper's tables and supplementary files (Rummagene). Names were converted to human gene symbols, whatever the organism studied; row order is not kept.

Column: v1.xml-Table_1-RBPs
Genes (7): HNRNPA0, MBNL1, RBFOX1, RBFOX2, RBM20, RBM24, RBM38
